Paper: PMC4750879
Gene lists read by software from the paper's tables and supplementary files (Rummagene). Names were converted to human gene symbols, whatever the organism studied; row order is not kept.

Column: v1.xml-Table_2-Symbol
Genes (27): ABI3BP, ACADM, ASXL3, CDH3, DNAJC6, DNER, DRAM1, ENTPD1, GPR183, ICAM1, IL11, IVNS1ABP, KRT7, LDOC1, MAB21L1, MRAP2, MT1F, MT1X, MYPN, NGF, OTULINL, PLAT, PLPP4, SULF1, TFAP2A, TFAP2B, TFAP2C

Column: v1.xml-Table_3-Symbol
Genes (20): ADH1B, ARHGEF35, BTBD8, C3orf62, CCND2, FOXF2, FXYD1, GEM, HECW2, HSPB6, KCNT2, KLHL4, MFAP4, MYLIP, NIBAN1, PDE5A, PRSS12, ST6GALNAC5, TNC, TNFRSF11B

Column: v1.xml-Table_4-Symbol
Genes (6): FOXF2, ICAM1, SULF1, TFAP2A, TFAP2B, TNC

Column: v1.xml-Table_5-Symbol
Genes (7): FOXF2, ICAM1, SULF1, TFAP2A, TFAP2B, TFAP2C, TNC
